Paper: PMC12187763
Gene lists read by software from the paper's tables and supplementary files (Rummagene). Names were converted to human gene symbols, whatever the organism studied; row order is not kept.

Column: DataSheet1.docx-2-LM-related_gene
Genes (7): AGK CHEK2 GFM1 LIPT1 NDUFA10 PNPLA2 TUFM

Column: DataSheet1.docx-4-LM_Sig
Genes (6): AGK CHEK2 GFM1 NDUFA10 PNPLA2 TUFM
